Paper: PMC8021383
Source: Rummagene, which extracts columns of genes from supplementary tables. Genes are given as human symbols even where the study used another organism, and not in the table's order.

Column: medi-100-e24951.nxml--Cytokines_levels_pg_ml
Caption: examination to re-evaluation. The following initial values were observed: 0.53 pg/ml IL-1β, 2.98 pg/ml IL-**4**  Cytokines levels pre-treatment and post-treatmentIL-1βIL-4IL-6IL-8IL-10IL-12 P70IL-17ATNF-αVEGF
Genes (5): IL6 VEGFA IL4 IL17A IL10
